Paper: PMC7782791
Gene lists read by software from the paper's tables and supplementary files (Rummagene). Names were converted to human gene symbols, whatever the organism studied; row order is not kept.

Column: 41467_2020_20210_MOESM8_ESM.xlsx-6_Cytosol_p_0_1_log2FC_0-Unnamed_3
Caption: easily oxidised amino acid, we analysed the oxidised-methionine (O-Met) in the whole cell proteome (**Supplementary Data**)  Supplementary Data 1
Genes (115): IDE, SPAG5, MID1, PABPN1, ANXA1, HNRNPR, FANCD2, DYNC1LI2, MFN1, PIP5K1A, DHX9, MARK2, NUCB1, HSPA5, SAP18, PABPC4, PLSCR1, ATM, EXOC1, BUB1B, LLGL2, POLDIP3, HDAC6, MFF, ZFP36L2, COQ8B, ECSIT, UQCC1, NFU1, MYBBP1A, EXOSC4, AKT1, CDK5RAP3, DHX30, PRKD3, IMPDH1, RBM8A, COMMD10, NT5C3A, NUCB2, B9D1, ZFR, BLOC1S2, GEMIN2, CDC42EP1, ACTA2, TOP2B, DIRAS1, PARN, PNPT1, PHB2, VTI1B, SCIN, POGZ, ZNF346, GNG12, RNPS1, FAM3C, REXO2, SPG21, CALD1, RPL34, XIAP, KRT14, URGCP, HCFC1, ANXA6, HNRNPA2B1, SRSF1, COPA, HDAC2, ISCU, PREPL, VIM, RAB22A, HSPH1, KDM3A, CKAP4, RAB5A, APP, PHACTR4, MRPS27, DST, TPM3, JUP, ALDH7A1, WDR6, RPS12, HARS1, RAB3D, PICALM, STOM, GLB1, NEK1, RAVER1, UBQLN2, DCTN6, RAVER2, RAB1B, ZC3HAV1, MTDH, NF2, TRMT112, TTN, RAB8A, OTULIN, CALR, GFER, VRK2, PDPK1, RBM14, RAB3B, RAB11FIP1, VPS33A, PPP4R3A

Column: 41467_2020_20210_MOESM8_ESM.xlsx-7_Cytosol_Crosslist-Unnamed_3
Caption: easily oxidised amino acid, we analysed the oxidised-methionine (O-Met) in the whole cell proteome (**Supplementary Data**)  Supplementary Data 1
Genes (29): VPS13A, BAK1, HK1, CUL2, ACSL4, RAB3A, NT5C3A, CYCS, CYC1, CPOX, MFF, TIMM17B, OPA1, SNAP29, MFN2, PRKCD, MCL1, EXD2, AIFM1, PTGES2, RAB11B, SAR1B, PTRH2, CYB5R3, MFN1, HSPB1, LRATD2, CANX, AK2
